Paper: PMC4007119
Source: Rummagene, which extracts columns of genes from supplementary tables. Genes are given as human symbols even where the study used another organism, and not in the table's order.

Column: supp_ddt487_ddt487supp.docx-1-Name
Caption: Supplementary Data
Genes (5): AREG DDIT3 EGF PPP1R15A SERPINA1
